Source: Rummagene, which extracts columns of genes from supplementary tables. Genes are given as human symbols even where the study used another organism, and not in the table's order.

Genes (7): GAPDH NANOG POU5F1 PPARG RUNX2 SOX2 SOX9
Column: jpm-11-00718.nxml--Gene
Caption: using the ΔΔCt method. Genes and primers (IDT, Coralville, IA, USA) are listed in **Table 1**  List of primersPPARGSOX9RUNX2SOX2NANOGOCT4GAPDH

Paper: PMC8398271
